Source: Rummagene, which extracts columns of genes from supplementary tables. Genes are given as human symbols even where the study used another organism, and not in the table's order.

Genes (7): ATM SLC22A1 SLC22A2 SLC22A3 SLC47A1 SLC47A2 SRR
Column: 2590.nxml--Gene
Caption: In summary, there have been few genes associated with glycemic control by metformin (**Table 1**)  List of the known metformin pharmacokinetic genes and select pharmacodynamic genes for which there are associations with a clinical response of metforminSLC22A1SLC22A2SLC22A3SLC47A1SLC47A2SRRATMLKB/STK11PRKAA1, PRKAA2, PRKAB2ABCC8-KCNJ11

Paper: PMC4113063
